Paper: PMC10969775
Source: Rummagene, which extracts columns of genes from supplementary tables. Genes are given as human symbols even where the study used another organism, and not in the table's order.

Column: cancers-16-01242.nxml-Table_1-Symbol
Genes (50): PPAT, FGF2, SLC38A2, TAX1BP1, SPRY4, RNF114, PLSCR1, TSC22D2, NUDT16, DCUN1D5, TAP2, PSMG1, STAT2, QSOX1, TYW3, PNP, SAMHD1, IFIT1, RIOK2, RAB43, CCBE1, YOD1, SAR1A, PARD6B, TRIM14, PLEKHB2, PDXP, DCK, CALCOCO2, PLCG2, TXNL1, PODXL, NAV1, TRIM38, UBASH3B, FKBP4, IFIT5, UBE2L6, YRDC, IL1RAPL1, PCDH7, RIT1, F10, METTL2B, RWDD1, GNPNAT1, TNFRSF10A, IFRD1, CMTR1, CRLF3
